Gene lists read by software from the paper's tables and supplementary files (Rummagene). Names were converted to human gene symbols, whatever the organism studied; row order is not kept.

Genes (8): KRT15, KRT16, KRT17, KRT18, KRT19, KRT20, KRT23, KRT24
Column: sj-pdf-1-qch-10.1177_2752535X251384522.pdf-4-Unnamed_1

Paper: PMC13752235
